Paper: PMC11474056 (part 2 of 4)
Gene lists read by software from the paper's tables and supplementary files (Rummagene). Names were converted to human gene symbols, whatever the organism studied; row order is not kept.

Column: pnas.2404841121.sd01.xlsx-Supplementary_Table7_1EF-Unnamed_6
Genes (339): ABCG1, ABR, ACACB, ACTN1, ADA2, ADAM10, ADAMTS16, ADK, AHDC1, AKAP13, ALDH1A3, ALK, ANKRD11, ANKRD28, ANO4, AP1S3, APBB1, APP, ARHGEF10, ARHGEF7, ARID4B, ARL4A, ASCC2, ASXL1, ATP10A, ATP1A1, ATP2C2, BANP, BCKDHA, BCL11A, BCL7A, BIN2, BLTP2, BMERB1, BRD10, C1QBP, C1QL2, C1orf21, CACNA1A, CACNB4, CACNG2, CARHSP1, CBX7, CCNG2, CD59, CD9, CDC42SE1, CDH1, CENPP, CFAP119, CHCHD6, CHLSN, CLDN1, CLIP2, COL13A1, COL23A1, CORO2A, CPEB3, CTBP2, CUL4A, DBX1, DCAF5, DENND1A, DGKZ, DIP2A, DLC1, DLEU7, DNAAF9, DNAI1, DNER, DNMT3A, DPYD, DSCAML1, E2F5, EBF2, EDEM1, EED, EEFSEC, EFHD2, EGFR, EID2, EIPR1, ELMO1, ELOVL5, ENTPD1, EPC1, EPM2AIP1, ERN1, ESRRB, ESRRG, EYA2, FAM3B, FBXO5, FCAMR, FEZ2, FGGY, FGR, FHAD1, FHDC1, FHOD3, FLI1, FNDC3B, FOXN3, FOXP1, FXYD1, GAK, GALNT2, GARRE1, GAS7, GATA3, GATAD2A, GDNF, GIMAP8, GNA11, GNA12, GNB1, GNG7, GOLGA7, GREM1, GRK2, GRK6, GTF2E2, HDAC11, HDAC4, HDAC7, HDLBP, HEY2, HMGN1, HMGN4, HPCA, HPCAL1, HSD17B12, HSP90AA1, IFT140, IGF2R, INPP1, INPP5A, IQSEC1, IRX5, ISLR2, ITGA9, ITGB3BP, ITPK1, JARID2, JMJD1C, KCNA4, KDM4B, KIF7, KLF13, KLF14, KRABD3, KREMEN2, KRT8, LARGE1, LDLRAD4, LIMK2, LMF1, LMNA, LMNB2, LRBA, LRCH4, LRRC14, LRRC24, LRRC4B, LRRK1, LTA4H, LTBP2, LTBP4, LY9, MAEA, MAF, MAGI1, MAN1C1, MAP4K4, MAPK1, MAST1, MAST4, MBP, MCM9, MCOLN2, MDH1B, MGMT, MGRN1, MICAL1, MICAL2, MMP28, MPRIP, MSH2, MTHFD1L, MYH9, MYO1C, MYO1E, NAPEPLD, NAV2, NCOR2, NDUFV2, NECTIN1, NFRKB, NOD2, NR1D1, NR2F2, NR3C1, NSMAF, NTM, NTN4, NUDT3, NUFIP2, PACRG, PACS2, PAX7, PCNT, PGBD5, PHLDA2, PI4KA, PIGQ, PIK3R5, PIP5K1B, PLD1, PLEKHA6, PLEKHH1, PLPP3, PLSCR4, POLE, PPARD, PPFIBP2, PPM1F, PPP1R14C, PPP2R5C, PPT2, PRKACA, PRKAG2, PRMT7, PRND, PTCH1, PTDSS2, PTGES2, PTPRF, PTPRJ, RAB37, RAB40B, RAB6A, RALGPS1, RASA3, RBFOX1, RBM23, RBMS1, RCAN1, RCC2, RERE, RFTN1, RGL1, RHBDF1, RHOG, RHOH, RILP, RNF149, RNF157, RPH3AL, RPTOR, RRP1B, RXRB, SCAF11, SEC14L1, SEMA4B, SF1, SFMBT2, SH2D3C, SH3BP4, SHISA9, SKI, SLA2, SLC12A8, SLC22A5, SLC24A4, SLC27A1, SLC37A2, SMAD3, SMAD9, SNRK, SNX14, SNX29, SOCS2, SORCS2, SPOP, SPRYD4, SRRM3, SSH1, ST3GAL1, STAT3, STIM2, STK24, STK32B, SYCP1, SYNM, TACC2, TAF4, TBC1D16, TBC1D5, TBCD, TBX3, TCF25, TCF4, TENM4, TGFBR2, TGIF1, TJP1, TM2D1, TMC6, TMCC1, TMF1, TNIP3, TNRC18, TOP1MT, TP53, TPO, TRIB2, TRIM22, TRIM27, TSPAN31, TTC7A, TXNRD2, TYK2, TYMS, UBTD2, UTS2, WDR88, WHRN, WIPF1, WIPF2, WNK2, WNT2B, WWP2, ZIC5, ZMYND10, ZNF264, ZNF37A, ZNF469, ZNF518A, ZNF521

Column: pnas.2404841121.sd01.xlsx-Supplemental_Table_8_Fig1G-H-Supplemental_Table_8_Transcriptomic_overlap_between_LPS_and_Sepsis_and_or_Tuberculosis
Genes (2147): AAMDC, AASDH, AASDHPPT, ABCB1, ABHD14A, ABHD16A, ABHD17B, ABI1, ABLIM1, ABLIM3, ABR, ACACB, ACAD11, ACBD6, ACCS, ACD, ACER3, ACKR3, ACOD1, ACOT8, ACOT9, ACP1, ACSL3, ACSS3, ACTA2, ACTB, ACTMAP, ACVR1C, ADAR, ADARB1, ADCY4, ADCY7, ADD1, ADD2, ADD3, ADGRE5, ADGRG1, ADGRG3, ADGRG5, ADHFE1, ADIPOR2, ADK, ADPGK, ADSS1, AFG3L2, AFTPH, AGAP1, AGAP6, AGFG1, AGK, AGO3, AGPAT1, AGTRAP, AHCTF1, AK1, AKAIN1, AKR1C3, ALAS2, ALDH3B1, ALDOA, ALDOC, ALG9, ALKBH2, ALKBH5, ALPL, AMMECR1, AMT, ANAPC1, ANAPC13, ANKRD13A, ANKRD20A1, ANKRD22, ANKRD46, ANKRD55, ANKRD9, ANO6, ANO9, ANTXR1, ANXA2, ANXA3, AOC1, AP1S2, AP3B1, AP4B1, AP5B1, APOBEC3H, APOBR, APOL3, APRT, AQP12B, ARAP1, ARB2A, ARCN1, ARF5, ARHGAP17, ARHGAP21, ARHGAP27, ARHGAP33, ARHGEF18, ARID2, ARID4A, ARID4B, ARIH1, ARIH2, ARK2N, ARL14EP, ARLN, ARPC1A, ARPC1B, ARPC2, ARPC4, ARPC5, ARSB, ARSD, ASAP1, ASB11, ASB7, ASB8, ASCC2, ASF1A, ASF1B, ASGR1, ASH2L, ASPRV1, ASPSCR1, ASS1, ASTE1, ATAD1, ATF6, ATG10, ATG16L1, ATG3, ATG7, ATIC, ATMIN, ATP10D, ATP11C, ATP5MJ, ATP5PD, ATP6V0A1, ATP6V0A2, ATP6V0D1, ATP6V1C1, ATP6V1E1, ATP6V1F, ATP6V1G1, ATP8A2, ATP8B2, ATRIP, ATRN, ATRX, ATXN1L, ATXN7L3, ATXN7L3B, AURKAIP1, AVL9, AXIN2, AZI2, B2M, B3GALT4, B3GNT6, B4GALNT4, B4GAT1, BACE2, BAG3, BAG5, BAGE3, BAGE5, BANF1, BAZ2B, BBS9, BBX, BCAS2, BCAS4, BCKDK, BCL10, BCL11B, BCL2L12, BCL7B, BCL7C, BCL9, BCL9L, BCLAF1, BEGAIN, BEND5, BEND7, BEX2, BEX3, BICDL2, BLK, BLMH, BLOC1S5, BLOC1S6, BMP2K, BMS1, BMX, BNIP2, BPIFB2, BRIX1, BRPF1, BTBD10, BTBD18, BTD, BTF3, BTK, BTLA, BTN2A1, BTN2A2, BTN3A2, BTN3A3, BUB1B, BUB3, BUD23, BUD31, C12orf76, C18orf21, C1GALT1, C1QBP, C1orf35, C2orf42, C6orf136, C6orf89, C8orf33, CA4, CA5B, CABLES2, CACNA1E, CACNA1I, CACNG6, CADM4, CALB2, CALCOCO2, CALM3, CALML4, CAMK2N1, CAMKK2, CAMLG, CANT1, CAPN12, CAPNS2, CAPRIN2, CAPS, CAPZA1, CAPZA2, CARD11, CARD19, CARNS1, CASC3, CBARP, CBFA2T3, CBR4, CBX3, CBX8, CBY1, CCDC102A, CCDC14, CCDC146, CCDC149, CCDC28B, CCDC59, CCDC66, CCDC85C, CCDC88A, CCDC91, CCL8, CCNB1IP1, CCNC, CCNY, CCR10, CCR3, CCR6, CCS, CCSER2, CD151, CD160, CD19, CD2, CD200, CD200R1, CD247, CD248, CD27, CD28, CD2AP, CD2BP2, CD34, CD3D, CD3E, CD40LG, CD47, CD5, CD53, CD6, CD68, CD7, CD79A, CD96, CDC14A, CDC16, CDC42, CDH17, CDH2, CDH20, CDH6, CDHR2, CDK2, CDK2AP1, CDK2AP2, CDK5RAP1, CDK5RAP3, CDR2, CDR2L, CDS2, CEACAM1, CEACAM19, CEACAM3, CEACAM6, CEACAM8, CEBPB, CEBPZ, CEL, CEMP1, CENPK, CENPN, CENPVL1, CENPW, CEP131, CEP135, CEP152, CEP162, CEP19, CEP44, CEP63, CEP78, CEP95, CEPT1, CERT1, CETP, CFAP144, CFAP410, CFAP418, CFAP58, CFAP68, CFH, CHD3, CHD6, CHMP2A, CHMP2B, CHMP7, CHUK, CIB1, CIPC, CIRBP, CIRSR, CLC, CLCN7, CLDN18, CLDN9, CLDND2, CLEC10A, CLEC16A, CLEC4E, CLEC6A, CLHC1, CLIC1, CLIC3, CLINT1, CLIP1, CLIP2, CLOCK, CLP1, CLSTN1, CLUL1, CMBL, CMC2, CMIP, CMSS1, CMTM3, CMTM6, CMTR1, CNEP1R1, CNIH1, CNIH4, CNOT1, CNOT4, CNOT7, CNTNAP2, COA1, COA6, COCH, COG1, COMMD5, COP1, COPB2, COPG1, COPRS, COPS3, COPS4, COPS5, COPS6, COPS7B, COPZ1, COQ10A, COQ10B, COQ6, COQ8A, CORO1C, COX17, COX20, COX8A, CPA4, CPD, CPEB3, CPSF4, CPT1B, CREB3L2, CREBBP, CREBRF, CRIP1, CRISP2, CRYGS, CRYZ, CRYZL1, CSAD, CSDE1, CSE1L, CSNK1E, CSPP1, CST4, CSTA, CTBS, CTCF, CTDNEP1, CTIF, CTLA4, CTRC, CTRL, CTSL, CUL1, CUX1, CWC15, CXCL14, CXCR1, CXCR2, CXCR3, CYB561, CYB561D1, CYB5R3, CYB5R4, CYBA, CYFIP2, CYP4F3, CYREN, CYRIB, D2HGDH, DAAM1, DAP, DAPK2, DAZL, DBN1, DBNDD1, DBNL, DCAF11, DCAF15, DCAF8, DCBLD1, DCP2, DCTD, DCTN2, DCUN1D4, DDAH1, DDHD2, DDIAS, DDX10, DDX17, DDX18, DDX19A, DDX24, DDX39A, DDX46, DDX53, DDX56, DEFA1, DEFA1B, DEFA3, DEFA4, DEGS1, DEK, DERL2, DFFA, DFFB, DGCR6, DHDDS, DHFR2, DHPS, DHRS12, DHRS13, DHRS7B, DHTKD1, DHX30, DIAPH2, DIMT1, DIP2A, DIP2B, DIPK1A, DIPK2A, DIS3L, DISC1, DKC1, DLG4, DLST, DMAC1, DMAC2L, DMAP1, DMXL2, DNAJB12, DNAJB9, DNAJC1, DNAJC25-GNG10, DNAJC27, DNAJC30, DNAJC5, DNAJC9, DNTTIP1, DOCK5, DOCK8, DOK6, DORIP1, DPEP3, DPH3, DPH5, DPYD, DPYS, DRC11, DRC2, DRD3, DSC1, DSTYK, DTX2, DUS2, DUS4L, DUSP15, DUSP18, DUSP3, E2F2, E2F5, E4F1, ECHDC2, ECSCR, EEF1E1, EEF1G, EEF2, EEIG1, EFCAB11, EFHC2, EFHD2, EFR3A, EFR3B, EHBP1L1, EIF1AX, EIF2B1, EIF2B4, EIF2B5, EIF2D, EIF3B, EIF3G, EIF4E2, EIF4E3, EIF4G3, EIF4H, EIF5A2, EIF5B, ELAVL3, ELF2, ELP2, ELP3, EMC2, EMC7, EMILIN2, EML4, ENDOD1, ENTPD1, ENTR1, ENY2, EOLA1, EOMES, EP400, EPG5, EPHA4, EPHX2, EPN1, EPS15, ERBB3, ERCC3, ERGIC3, ERI1, ERI3, ERICH1, ERLIN1, ERP27, ERP44, ESYT2, EVA1B, EVA1C, EXO5, EXOC1, EXOC6, EXOC7, EXOSC10, EXOSC4, EXOSC8, F12, F2RL1, FAAP100, FAM120A, FAM120AOS, FAM131C, FAM156A, FAM156B, FAM168B, FAM169A, FAM20A, FAM234A, FAM241A, FAM3A, FAM43A, FAR1, FASN, FASTKD2, FBRSL1, FBXO21, FBXO3, FBXO31, FBXO7, FBXO9, FBXW4, FCER1A, FCGBP, FCGR3B, FCMR, FCRL2, FCRL3, FCRLA, FERMT3, FEZ2, FFAR3, FGFR1OP2, FGL2, FHIP2A, FHIP2B, FHIT, FHL1, FKBP1A, FLAD1, FLT3LG, FOXK1, FOXN2, FOXRED1, FRZB, FTH1, FTSJ1, FXYD1, FYB1, FZR1, GABARAP, GADD45G, GAL3ST4, GAPDH, GARRE1, GAS6, GATA3, GATAD2A, GBGT1, GBP6, GCC1, GCN1, GCNT1, GDAP2, GDF11, GDI2, GFM1, GID8, GIT2, GLB1L, GLDN, GLIPR2, GLMN, GLMP, GLO1, GLT1D1, GLYAT, GMFG, GMIP, GMPPA, GNAT1, GNB2, GNE, GNG5, GNG7, GNLY, GNPDA2, GOLGA8A, GOLGA8B, GORASP1, GPA33, GPANK1, GPAT3, GPBP1, GPC5, GPER1, GPN1, GPN2, GPR108, GPR137, GPR155, GPR176, GPR27, GPS1, GPSM3, GRAP, GRB2, GRIK3, GRIN3A, GRIPAP1, GRPEL2, GSE1, GSK3B, GSTM1, GSTO1, GTF2H2, GTF2IRD2B, GTF3C2, GTPBP2, GTPBP3, GXYLT2, GYG1, GZMK, H1-6, H2AC19, H2AJ, H2BC1, H2BC11, H2BC12, H2BC18, H2BC5, H3C13, H3C4, H3C6, H3C7, H4C14, H4C4, H4C8, HACD2, HACD3, HARBI1, HAUS4, HDAC2, HDC, HDGFL2, HEBP1, HELZ2, HERC1, HFE, HHATL, HINT1, HIVEP3, HKDC1, HLA-A, HLA-B, HLA-C, HLA-DRB3, HLA-DRB4, HLA-DRB5, HLA-G, HMCES, HMGB1, HMGB3, HMGN1, HNMT, HNRNPA0, HNRNPA2B1, HNRNPA3, HNRNPDL, HNRNPH1, HNRNPH2, HNRNPH3, HNRNPLL, HNRNPM, HNRNPU, HNRNPUL1, HOOK1, HOOK3, HORMAD1, HOXA9, HOXB6, HOXC6, HPCAL4, HS1BP3, HSD17B8, HSF2, HSPA5, HTATIP2, ICOS, ID3, IFFO2, IFI27L2, IFIT1, IFNAR2, IFT38, IGDCC3, IGF2BP3, IGFBP3, IGSF11, IKBKG, IKZF4, IL10RB, IL12RB1, IL17RA, IL18RAP, IL2RB, IL32, IL4R, IL5RA, ILF3, ILK, ILKAP, IMPDH2, INAFM1, INHBE, INPPL1, INSL3, INSYN2A, INTS3, IP6K3, IPO9, IQCB1, IQCF3, IRF2, ISY1, ITFG2, ITGB3, ITIH6, ITK, ITPK1, ITPR3, JADE1, JADE2, JAK1, JAML, JMJD7-PLA2G4B, JMJD8, JOSD2, JTB, KANSL1, KANSL1L, KARS1, KATNIP, KCND1, KCNMA1, KDM2A, KHDC4, KIAA0586, KIAA1191, KIAA1958, KIDINS220, KIF20B, KIF22, KIF2A, KIF5B, KIF5C, KIFBP, KIR2DL1, KIR2DL4, KIR2DS5, KIR3DL1, KISS1R, KIZ, KLF12, KLF13, KLHDC10, KLHDC2, KLHDC4, KLHL12, KLHL2, KLHL22, KLHL29, KLHL3, KLHL42, KLHL7, KLHL8, KLHL9, KLRB1, KLRC1, KLRD1, KLRF1, KLRG1, KMT2A, KPNA4, KPTN, KRABD3, KRCC1, KRT10, KRT12, KRT72, KRT73, KRTAP13-3, KRTAP4-2, KY, LACTB, LAMA5, LAMP2, LAMTOR1, LAMTOR3, LAMTOR4, LAPTM4A, LAPTM4B, LAT, LAX1, LBH, LCE1A, LCK, LCLAT1, LCMT1, LCMT2, LCP1, LDAF1, LDHAL6B, LEAP2, LEF1, LEO1, LEPROT, LGALS8, LGALS9B, LGALS9C, LIAT1, LILRB1, LIME1, LIPT1, LMO4, LMTK2, LNPK, LONP2, LPAR2, LPCAT2, LPCAT3, LPGAT1, LPP, LRATD2, LRFN3, LRMDA, LRP1, LRRC14, LRRC47, LRRC72, LRRN3, LRTOMT, LSM1, LSM10, LSM5, LTAP1, LTBP3, LTBR, LTF, LUC7L3, LYAR, LYPD4, LYPLA1, LYRM1, LYRM7, MACROH2A1, MAD1L1, MAD2L1BP, MAGEB1, MAGEE1, MAGEL2, MAGT1, MAK16, MAL, MAMDC4, MAN1C1, MANBAL, MAOB, MAP1A, MAP3K11, MAP3K20, MAPK10, MAPK9, MAPKAPK5, MARK2, MARK3, MAST1, MATR3, MAVS, MAX, MBIP, MBLAC2, MBTPS1, MC1R, MCEMP1, MCM7, MDC1, ME2, MED10, MED24, MED27, MED28, MED8, MEF2A, MEF2D, METAP1, METTL22, METTL3, MEX3C, MFAP1, MFSD1, MGAT1, MGAT4B, MIB2, MICALL2, MICU1, MID1, MIER1, MIGA1, MILR1, MIMS1, MINAR2, MIS12, MITD1, MKNK1, MKRN2, MLH1, MLLT10, MMADHC, MMGT1, MMP23B, MMP25, MNDA, MOB1A, MOB3C, MON1B, MPIG6B, MPO, MPRIP, MPZL2, MRGBP, MRI1, MRM3, MRPL32, MRPL33, MRPL38, MRPL44, MRPL46, MRPL48, MRPL50, MRPL9, MRPS18C, MRPS21, MRPS31, MRPS9, MRTFA, MS4A1, MS4A6A, MSL3, MSN, MSRB1, MSTO1, MT1A, MT1E, MT1G, MTA1, MTERF3, MTHFD2, MTHFR, MTHFSD, MTMR10, MTMR14, MTMR3, MTPAP, MTPN, MTREX, MTRF1L, MTRFR, MTRR, MTX3, MUC1, MUC12, MUC15, MUL1, MUTYH, MVB12A, MXD3, MXD4, MYBL1, MYCBP, MYD88, MYH4, MYL9, MYPOP, MZF1, N4BP2L2, NAA16, NAA35, NACA, NACC2, NAE1, NAPB, NARF, NAT1, NAT10, NBEAL2, NBPF1, NCALD, NCBP2, NCCRP1, NCF4, NCOA2, NCOA5, NCR3, NCSTN, NDC80, NDUFAF2, NDUFAF3, NECAP1, NECTIN2, NEDD8, NELFB, NELFCD, NELL2, NEMP1, NETO2, NEU1, NEXN, NFATC2IP, NFATC3, NFKBIB, NFX1, NGDN, NHP2, NIBAN3, NIFK, NKIRAS1, NKIRAS2, NKTR, NLRC3, NMD3, NOL11, NOL12, NOP10, NOP14, NOP58, NOX3, NPHP3, NPIPA1, NPIPB3, NPIPB5, NR1I2, NR2C1, NR2F2, NR3C2, NRAP, NRBF2, NRDE2, NRGN, NSA2, NSG1, NSMF, NT5C2, NT5C3A, NUCLEOLIN, NUDT15, NUDT18, NUDT21, NUDT7, NUFIP2, NUGGC, NUP35, NUP42, NUP50, NUP54, NUP58, NUP88, NUTF2, NXF2B, NXNL1, OARD1, OCIAD2, ODAD4, ODF2, OFD1, OGFOD1, OGFR, OPLAH, OPRM1, OR13C2, OR1B1, OR2AG1, OR2B2, OR2T3, OR52B6, OR52K2, ORC2, ORC3, ORMDL3, OS9, OSBPL10, OSBPL2, OSBPL7, OST4, OSTF1, OTOF, OVGP1, OXNAD1, P2RX2, P2RY11, P2RY13, P2RY14, P3H4, PAAF1, PABIR1, PACSIN2, PAGR1, PAICS, PAN2, PANK2, PANK4, PAOX, PARD3B, PARP11, PARP3, PARVB, PASK, PATE2, PBX4, PCDH10, PCDHA4, PCDHAC2, PCGF6, PCMT1, PCNT, PCNX4, PCSK6, PCSK7, PDGFD, PDLIM5, PDXDC1, PDXK, PDXP, PDZD4, PEAK3, PEAR1, PELO, PELP1, PEMT, PEX13, PEX16, PEX5, PGK1, PGLYRP1, PGLYRP4, PGRMC1, PGRMC2, PHC3, PHF19, PHF20L1, PHKB, PHRF1, PHYKPL, PI16, PIAS1, PIGU, PIK3AP1, PISD, PITPNC1, PIWIL4, PJA2, PKIA, PKM, PKN2, PKP3, PKP4, PLCH2, PLEKHA1, PLEKHB1, PLEKHB2, PLEKHM2, PLEKHO1, PLEKHO2, PLIN3, PLPBP, PLPP2, PLPP5, PLSCR3, PLXDC2, PLXNB2, PM20D2, PMS2, PNKD, PNMA3, PNPLA7, POFUT2, POLB, POLDIP3, POLE3, POLE4, POLL, POLR2J3, POLR3B, POLR3K, POM121C, POP5, POTEF, PPARGC1B, PPDPF, PPHLN1, PPIA, PPIAL4C, PPIE, PPM1B, PPM1L, PPP1R11, PPP1R13B, PPP1R14B, PPP1R2, PPP1R21, PPP1R8, PPP2CB, PPP2R2B, PPP3CA, PPP4C, PPP4R1, PRAG1, PRAM1, PRAMEF15, PRCC, PRDM11, PRDM2, PRELID1, PRELP, PREX2, PRKAR2A, PRKCB, PRKCD, PRKCQ, PRKCZ, PRKD2, PRKRA, PRKRIP1, PRMT3, PRMT9, PROK1, PROK2, PRORP, PROS1, PRPF31, PRPF40A, PRPF8, PRPSAP2, PRR11, PRR13, PRR27, PRR5, PRRC1, PRRC2B, PRRG4, PRUNE1, PSAP, PSD, PSEN1, PSENEN, PSG3, PSG7, PSG9, PSIP1, PSMA1, PSMB1, PSMB10, PSMB2, PSMB3, PSMB4, PSMB6, PSMB8, PSMC1, PSMC2, PSMC4, PSMD4, PSME1, PSME3, PSME3IP1, PTEN, PTGDR2, PTGDS, PTGIR, PTH, PTK2, PTK6, PTOV1, PTPN1, PTPN12, PTPN2, PTPN4, PTPN6, PTPRC, PTPRCAP, PTPRH, PTS, PTTG1IP, PURA, PUS1, PUS3, PVRIG, PXMP4, PYGL, PYHIN1, PYROXD2, QKI, QPCT, QRICH1, QSOX2, RAB10, RAB11A, RAB11FIP3, RAB1A, RAB1B, RAB22A, RAB24, RAB2A, RAB31, RAB33B, RAB3A, RAB3GAP1, RAB40B, RAB43, RAB5A, RAB5C, RAB7A, RAB8A, RAB8B, RABGGTB, RABL2B, RAC1, RAD21, RADX, RAF1, RAI1, RALA, RALB, RALGAPA1, RALGPS1, RALY, RAMAC, RAN, RAP1A, RAPGEF1, RAPGEF6, RASSF3, RAX, RBBP4, RBBP7, RBBP8, RBM18, RBM23, RBM24, RBM39, RBM47, RC3H2, RECK, RELL1, REM2, RER1, RERE, RESF1, REV1, RFC4, RFT1, RFX1, RFX3, RFX4, RFX7, RGS3, RHEB, RHOQ, RHOT1, RHOT2, RIMBP3B, RING1, RINT1, RIOK1, RIOK2, RIOX1, RIPOR3, RLIG1, RMI1, RMI2, RNASEH1, RNASEH2C, RNASEK, RND2, RNF114, RNF126, RNF13, RNF14, RNF146, RNF149, RNF180, RNF181, RNF216, RNF217, RNF220, RNF24, RNF31, RNF34, RNF44, RNFT1, RNGTT, RNPS1, RO60, ROPN1L, RORA, RP9, RPA1, RPAIN, RPGRIP1, RPL12, RPL15, RPL17, RPL23, RPL27, RPL36, RPL6, RPL7A, RPL9, RPLP1, RPP25L, RPRD2, RPS15, RPS17, RPS19, RPS19BP1, RPS20, RPS27A, RPS28, RPSA, RPUSD4, RRM2, RRN3, RSF1, RSL1D1, RSL24D1, RSPRY1, RTBDN, RTF2, RTN3, RTN4, RTP1, RTP2, RUBCN, RUFY4, RUMY2, RUNDC1, RUNDC3A, RXYLT1, RYK, S100A11, S100A6, S100PBP, SAMD14, SAP30L, SAR1B, SARS2, SART1, SAT2, SBDS, SBF1, SBF2, SBK1, SCAF11, SCAMP2, SCIMP, SCN1A, SCNM1, SCO2, SCUBE1, SCYL2, SCYL3, SDAD1, SDE2, SDF2, SDHB, SDR39U1, SEC11A, SEC22A, SEC22B, SEC23IP, SEC24D, SEC62, SECISBP2L, SEH1L, SEMA4A, SEMA4B, SEMA4C, SENP2, SENP5, SEPHS1, SEPHS2, SERF1B, SERGEF, SERTAD2, SERTAD3, SETD1A, SETD6, SETDB1, SETMAR, SETX, SF3A2, SF3A3, SF3B3, SF3B6, SFI1, SFT2D1, SGSM1, SGSM2, SGSM3, SH2B3, SH2D1A, SH2D1B, SH3GLB1, SH3KBP1, SHISA5, SHKBP1, SHLD1, SHMT2, SHOC2, SHPK, SHTN1, SIAH1, SIDT1, SIGLEC1, SIGLEC10, SIGLEC16, SIGLEC5, SIGLEC9, SIN3A, SIRPB1, SIRPG, SIRT5, SKAP1, SLAIN1, SLAMF6, SLBP, SLC15A4, SLC19A2, SLC25A12, SLC25A15, SLC25A23, SLC25A25, SLC25A42, SLC25A44, SLC35A5, SLC35B3, SLC35D2, SLC35D3, SLC38A6, SLC39A3, SLC41A3, SLC44A1, SLC68A1, SLC71A1, SLC71A2, SLC7A4, SLC7A6, SLC8A3, SLC9A9, SLF2, SLFN11, SLIRP, SLITRK2, SLITRK4, SLK, SLMAP, SLPI, SLTM, SLX4IP, SMAD5, SMAP1, SMARCB1, SMARCD1, SMARCE1, SMC3, SMCHD1, SMCO3, SMCO4, SMIM11, SMIM14, SMIM15, SMIM19, SMN1, SMYD3, SMYD4, SNAP29, SNAP47, SNAPIN, SNF8, SNRNP200, SNRNP70, SNRPA1, SNRPD2, SNRPD3, SNRPF, SNRPN, SNU13, SNURF, SNW1, SNX11, SNX13, SNX6, SORBS3, SOS1, SOS2, SOX8, SP1, SP4, SPCS3, SPDYC, SPECC1L, SPG11, SPG21, SPG7, SPI1, SPOCK2, SPPL2A, SPRR2A, SPRYD3, SPSB3, SPTLC1, SPTLC2, SPTSSA, SPX, SRBD1, SRGAP3, SRP19, SRP54, SRP72, SRPK1, SRRD, SRRT, SRSF11, SRSF6, SRY, SS18L2, SSC4D, SSPN, SSR1, SSRP1, SST, ST6GAL1, ST6GALNAC6, ST8SIA3, STAM2, STAMBP, STAMBPL1, STAT3, STAT5B, STK25, STK26, STK3, STK39, STMN3, STN1, STPG3, STX16, STX3, STX4, STYXL1, SUCLG1, SUGP2, SULT1B1, SUMO3, SUN1, SUN2, SUOX, SUPT16H, SUPT20H, SUPT4H1, SUSD1, SUSD3, SUSD6, SV2A, SYAP1, SYF2, SYK, SYNE2, SYNM, SYPL1, SYTL2, SZRD1, TAAR8, TADA3, TAF10, TAF12, TAF15, TAF2, TAF4, TAF9B, TAMM41, TANK, TAOK1, TATDN2, TATDN3, TAX1BP3, TBC1D24, TBC1D28, TBC1D31, TBC1D9B, TBCD, TBK1, TBPL1, TCEA2, TCEA3, TCF3, TCIRG1, TCN1, TCN2, TCP1, TELO2, TENT2, TESK2, TFB1M, TFE3, TFG, TFIP11, TFPI, TGFB1I1, TGFBR3, THADA, THEMIS2, THNSL1, THOC1, THOC3, THOC5, THOC7, TICAM2, TIMM10, TIMM17B, TIMM22, TIMM8B, TLE1, TLN1, TLR10, TM2D3, TM4SF1, TM9SF1, TM9SF2, TMBIM4, TMC4, TMCO1, TMED1, TMED4, TMED7, TMEM115, TMEM116, TMEM123, TMEM131, TMEM134, TMEM14B, TMEM156, TMEM164, TMEM165, TMEM167A, TMEM167B, TMEM179B, TMEM181, TMEM204, TMEM208, TMEM209, TMEM216, TMEM238, TMEM243, TMEM245, TMEM248, TMEM260, TMEM268, TMEM33, TMEM42, TMEM50B, TMEM60, TMEM80, TMEM87A, TMEM8B, TMLHE, TMOD2, TMT1B, TMTC1, TMUB2, TNFRSF10B, TNFRSF10C, TNFRSF14, TNK2, TNPO3, TNRC6A, TOB1, TOMM20, TOMM5, TOP2B, TOP3A, TOP3B, TOP6BL, TOR1A, TOR1AIP1, TOR1AIP2, TOX2, TP53I13, TP53RK, TPP1, TRABD2A, TRAF3, TRAPPC2B, TRAT1, TREML1, TRIM23, TRIM28, TRIM33, TRIM38, TRIM4, TRIM41, TRIM6, TRIOBP, TRIP11, TRIP12, TRMT9B, TRRAP, TSC2, TSEN15, TSEN2, TSEN34, TSEN54, TSHZ3, TSLIG1, TSLIG2, TSPAN13, TSR1, TTC19, TTC23L, TTC31, TTYH3, TUBGCP4, TUBGCP5, TUBGCP6, TVP23B, TXK, TXNDC12, TXNDC17, TYMP, TYROBP, TYSND1, UBA5, UBALD2, UBASH3A, UBC, UBE2A, UBE2C, UBE2D3, UBE2E1, UBE2G2, UBE2I, UBE2J1, UBE3A, UBQLN2, UBQLNL, UBR2, UCKL1, UFM1, UGT1A5, UPF3A, UQCC1, USB1, USP1, USP11, USP15, USP24, USP25, USP32, USP33, USP47, USP7, USP8, UTP4, UTY, UXT, VAMP2, VAMP3, VAPA, VCPIP1, VCX3A, VEGFC, VMA21, VPREB3, VPS11, VPS13B, VPS13C, VPS29, VPS51, VPS52, VPS9D1, VRK1, VSNL1, VTI1A, VWA8, WAC, WASHC2C, WBP11, WBP1L, WDCP, WDFY3, WDR33, WDR41, WDR54, WDR59, WDR6, WDR75, WDR83OS, WDR88, WHR1, WIPF2, WRN, WSB1, WSB2, WWP1, WWP2, XIAP, XPO4, XPO6, XRCC6, XRN2, YES1, YIPF4, YIPF6, YJU2B, YPEL1, YWHAZ, ZAP70, ZBED4, ZBTB14, ZBTB20, ZBTB24, ZBTB25, ZBTB34, ZBTB7A, ZC3H14, ZC3HAV1L, ZCCHC14, ZCCHC2, ZDBF2, ZDHHC17, ZDHHC18, ZDHHC19, ZDHHC5, ZDHHC8, ZFAND1, ZFAND3, ZFP3, ZFP64, ZFP90, ZFP91, ZFP92, ZFR, ZMIZ2, ZMYM6, ZNF10, ZNF106, ZNF134, ZNF146, ZNF148, ZNF17, ZNF189, ZNF195, ZNF20, ZNF200, ZNF22, ZNF23, ZNF234, ZNF235, ZNF239, ZNF24, ZNF256, ZNF266, ZNF275, ZNF280C, ZNF296, ZNF30, ZNF318, ZNF319, ZNF322, ZNF329, ZNF337, ZNF350, ZNF362, ZNF397, ZNF398, ZNF419, ZNF429, ZNF438, ZNF439, ZNF443, ZNF493, ZNF497, ZNF512, ZNF518B, ZNF525, ZNF526, ZNF529, ZNF540, ZNF544, ZNF548, ZNF549, ZNF552, ZNF559, ZNF595, ZNF621, ZNF622, ZNF644, ZNF654, ZNF672, ZNF684, ZNF69, ZNF7, ZNF721, ZNF787, ZNF789, ZNF791, ZNF792, ZNF827, ZNF83, ZNF831, ZNF837, ZNF84, ZNF843, ZNF91, ZNHIT1, ZNHIT3, ZNHIT6, ZNRF2, ZRANB2, ZSCAN16, ZSCAN18, ZSWIM8, ZYX, ZZZ3
